Gene lists read by software from the paper's tables and supplementary files (Rummagene). Names were converted to human gene symbols, whatever the organism studied; row order is not kept.

Genes (166): ABI3BP, ACSS1, ADAMTS12, ADD2, ADGRA2, ADGRD1, AGTR1, AKAP6, AKNA, ALPK2, ANK1, AOX1, APBB1IP, APCDD1L, AQP1, ARHGAP24, ARHGAP26, ARHGAP28, ARHGEF3, ARNT2, AUTS2, BACE2, BMP2K, BNC2, C11orf96, C1orf21, CARD10, CCDC102B, CCN5, CEMIP, CHN1, COL3A1, COL5A2, COL8A1, COMP, CRLF1, CTSK, DET1, DNAJC15, DOCK10, DOCK11, DPP4, DSEL, DTWD1, EBF1, EBF3, ECM2, ELN, ENOPH1, ENPP2, F3, FADS2, FAP, FGF13, FN1, FNDC3B, FOXN3, FST, GAS6, GATA6, GBE1, GBP1, GDNF, GFRA1, GPNMB, GREB1L, HMCN1, HOXD3, HSPB7, HYCC1, IFITM1, IGF2BP3, IGFBP3, IGFBP5, IHO1, IL15, IL6, INPP4B, ITGA8, ITIH5, IWS1, JCAD, KCNK2, KIF13A, LDLR, LMCD1, LRRC15, LRRC2, LURAP1L, MAGI1, MAN1A1, MID1, MME, MMP3, MYO1D, NDNF, NEK7, NIBAN1, NLRC5, NPC1, NPR3, NSD3, NTAQ1, OSR1, PAM, PARP8, PBX1, PBX3, PDE1C, PDE4B, PDLIM1, PELI2, PHLDB2, PLEKHA5, PODN, POSTN, PPIB, PRKG1, PRR16, PTGFR, PTGFRN, PTPN12, RAB23, RAD51B, RANBP17, RAPGEF2, RBCK1, RCAN1, REV3L, RGCC, RND3, ROBO1, ROR2, RUNX1T1, SCD, SEMA3A, SEMA3D, SEMA5A, SERAC1, SFRP2, SGCD, SLC22A15, SMYD3, SSC5D, ST6GALNAC5, STAC, SULF1, SULF2, TAOK3, TFPI2, TMEM70, TNFRSF11B, TNIK, TOX, TRPC4, TSHZ2, TSPAN5, TUSC3, UBE2E2, UPP1, USP53, WARS1, ZBTB20, ZNF385D, ZNF827, ZSCAN18
Column: EMMM-15-e16478-s011.xlsx-Dataset_EV3-Unnamed_1
Caption: transcription was changed for fewer genes (170 genes) in parent cells (Fig EV5C; Dataset **EV3**)  Dataset EV3  Click here for additional data file

Genes (299): AARSD1, ADAM19, ADAMTS12, ADAMTS14, ADAMTS6, ADGRA2, ADGRD1, ADGRG6, ADGRL4, ADIRF, AGRN, AKNA, AMIGO2, AMPH, ANGPTL2, ANGPTL4, ANKH, ANKRD10, ANPEP, ANXA1, APCDD1L, APLP2, ARHGAP20, ARHGAP28, ARNT2, ARSG, ASNS, ATF3, ATOH8, AUTS2, BACE2, BCAT1, BCL6, BCOR, BDNF, BIN1, C11orf96, C12orf57, CALHM2, CARD10, CCDC85A, CCN2, CDK7, CEMIP, CEP170, CHLSN, CHST3, CITED2, CKS2, CLEC2A, CLEC2B, CNN1, COBLL1, COL11A1, COL15A1, COL18A1, COL3A1, COL5A2, COL8A1, COMP, CREM, CRLF1, CSF1, CTHRC1, CXXC5, CYCS, DBN1, DEPDC7, DHX35, DMD, DMGDH, DNAJC15, DNAJC18, DPF3, DTWD1, DUSP14, DUSP5, EBF1, EBF3, EDIL3, EDN1, ELN, EME2, EML1, ENOPH1, EXO1, EXT1, FADS2, FAM180A, FDFT1, FIBIN, FILIP1L, FLI1, FLYWCH1, FNIP2, FOXF2, FRMD4A, GABBR2, GAS6, GBP1, GDF6, GLS, GOT1, GPR68, GRB2, GSDME, GTPBP2, H2AC15, HAPLN3, HECW1, HEMK1, HMCN1, HMGA1, HMOX1, HOMER1, HOXB3, HSF1, HSPB1, HSPB7, HTRA1, ICAM1, IGFBP4, IL15RA, IL4R, IL6R, INHBA, IPPK, ISLR, ITGB5, ITGB8, ITPR3, JCAD, JPH2, JUND, KCND3, KCNE4, KCNK2, KIF9, KLF10, KLF2, KLF3, KLF4, KLF6, KLHL29, KRT19, LETM2, LGR4, LIMK1, LIMK2, LNX1, LRP4, LRRC2, LRRC8D, LRRK2, LSAMP, LURAP1L, LYRM1, MASP1, MBNL2, MBOAT2, MCFD2, MEIS2, MEIS3, METTL15, MFAP5, MFGE8, MMP1, MZF1, NAB2, NBL1, NCAM2, NDNF, NEDD9, NEO1, NFIA, NFKBIZ, NRP2, NSD3, NTNG1, NUAK1, OAZ2, OPHN1, OSBPL10, OXTR, PALLD, PAM, PARVB, PCDH9, PCED1B, PDCD4, PFAS, PGF, PHAF1, PHLDB2, PLK2, PLOD2, PLS3, PMEPA1, PNRC1, POLG2, POSTN, PPL, PRAG1, PRDM1, PROSER2, PSG4, PTGES, PTGFRN, PTGS1, PTGS2, PTPRE, PTPRF, RAB27A, RAD51B, RAI14, RALA, RANBP17, RARA, RASAL2, RASGRP1, RBKS, RCAN1, RCAN2, RHOB, RHOJ, RHOT1, RIN2, RMND1, RND3, ROR2, RTL6, SEL1L3, SEMA3D, SEPHS2, SERAC1, SERPINE2, SGCD, SGCG, SGK1, SH2D4A, SHISAL1, SINHCAF, SLC1A1, SLC1A3, SLC22A15, SLC22A4, SLC2A3, SLC38A4, SLC38A6, SLC43A2, SLC60A2, SMYD3, SNAI2, SNN, SORT1, SPATA13, SPOCK1, SPSB1, SSC5D, STARD5, STRIP1, STX1A, SULF1, SULF2, SUPT3H, SVEP1, TALDO1, TBC1D2, TBX3, TCF7L2, TCFL5, TENM3, THNSL2, TIAM1, TJP2, TMEM131L, TMEM154, TMEM65, TMSB10, TMSB4X, TNIK, TNXB, TRIB3, TRPC4, TUBA1A, TUFT1, TUSC3, TYW3, UCHL1, ULBP1, USP38, USP53, VIT, WARS1, WDR89, WNT2, WWC1, ZNF670, ZSCAN18
Column: EMMM-15-e16478-s010.xlsx-Dataset_EV2-Unnamed_1
Caption: dysregulated nascent RNAs in the patient cells (Figs 6C and EV5A and B; Dataset **EV2**)  Dataset EV2  Click here for additional data file

Genes (9): ATF4, DDIT3, GAPDH, P4HB, PDIA6, RARRES2, TAPT1, ZIC1, ZIC4
Column: EMMM-15-e16478-s002.docx-2-Gene
Caption: the BigDye Terminator Cycle Sequencing Kit (Applied Biosystems). Primer sequences are shown in Table **EV1**  Table EV1  Click here for additional data file

Genes (157): A4GALT, ACOX3, ACTA2, ACTC1, ACTN4, ADAMTS14, ADIRF, ALDH3B1, AMIGO2, ANXA5, ASPN, ATP6V0A1, BACH2, BAMBI, BCAS1, BCHE, BCL11B, BEX1, CA13, CALD1, CALHM5, CAMKK1, CAPN2, CD151, CD163, CDA, CDON, CFH, CHAC1, CHRNE, CLCN4, CLIC3, CNIH3, COL25A1, COL4A1, COL4A2, COMP, CRIM1, CUBN, CYYR1, DES, DHRS3, DNASE1L1, DNM1, DRD1, DYSF, ECM1, EGR2, EHD1, EPB41L3, EXTL1, EZR, FADS1, FADS2, FHL2, FNIP2, GABRB3, GABRQ, GALNT14, GALNT16, GAS1, GDPD5, GPC1, GPC4, GPR68, GPX7, GRAMD2B, GRIA4, HEBP1, HEG1, HFE, HOXB13, HRCT1, HSPB8, HTATIP2, IGSF3, IKZF2, IL17RD, INSIG1, IRAG1, IRS2, ITGB2, ITGBL1, KCTD16, KRT19, KRT34, KRTAP1-5, LIMD2, LIMS2, LMOD1, LRIG1, LRRC15, MARCKSL1, MDFI, MEGF6, MEX3A, MFAP4, MSRB1, MT-ATP6, MTUS1, NABP1, NLGN1, NMT2, NOTCH3, NTNG1, OXTR, PABPC4L, PAX3, PCDHAC2, PCNX2, PCSK5, PERP, PKP4, PLAAT3, PLAG1, PLEKHG1, PLXDC1, PLXDC2, PLXNC1, PNPLA2, POSTN, PPP1R12B, PPP1R9A, PRRG3, RARB, RARRES2, RNF144A, RPP25, SCD, SERPINB2, SERPINB7, SIM2, SLC1A4, SLC2A14, SLC44A2, SLC4A4, SMPD1, SORBS2, SRGN, SULF1, TAPT1, THBS4, THSD1, TIMP3, TLR4, TMEM132D, TMEM178B, TNC, TNFAIP8, TPD52L1, TRIL, TRPC3, TXNRD1, VSIR, ZIC1, ZIC4, ZNF853
Column: EMMM-15-e16478-s007.xlsx-Dataset_EV1-Unnamed_1
Caption: 0.05 dysregulated genes in the patients' fibroblasts at the mRNA level (Fig 6A; Dataset **EV1**)  Dataset EV1  Click here for additional data file

Paper: PMC9906387
